Paper: PMC11699092
Gene lists read by software from the paper's tables and supplementary files (Rummagene). Names were converted to human gene symbols, whatever the organism studied; row order is not kept.

Column: main.nxml-Table_2-Gene
Genes (7): HSPA5, GAPDH, DDIT3, COL2A1, MMP13, XBP1, ATF6
